Gene lists read by software from the paper's tables and supplementary files (Rummagene). Names were converted to human gene symbols, whatever the organism studied; row order is not kept.

Genes (37): ADIPOQ APP C5 C5AR1 CCL2 CCL5 CCR5 CD40LG CORT CSF2 CXCL12 CXCL2 IFNG IL10 IL17A IL17F IL18 IL1A IL1B IL1RN IL2 IL22 IL33 IL37 IL6 KRT17 MYD88 NOD2 PTGER4 SAMSN1 SPP1 TAC1 TICAM1 TNF TNFSF11 TNFSF12 VIP
Column: jciinsight-9-181329-s141.xlsx-Fig_5c-Unnamed_0

Genes (7): CXCL1 IL10 IL2 IL4 IL5 IL6 TNF
Column: jciinsight-9-181329-s141.xlsx-Fig_6m-Unnamed_0

Genes (5): CXCL1 IL10 IL5 IL6 TNF
Column: jciinsight-9-181329-s141.xlsx-Fig_7k-Unnamed_0

Paper: PMC11601559
